Paper: PMC11531621
Gene lists read by software from the paper's tables and supplementary files (Rummagene). Names were converted to human gene symbols, whatever the organism studied; row order is not kept.

Column: main.nxml-Table_1-Gene_symbol; mmc1.docx-6-Table_S7_Main_analyses_results_of_the_associations_between_identified_circulating_proteins_and_the_risk_of_Alzheimer_s_disease_1
Genes (11): POLR1C BIN1 GALE CRP MMP3 GAL3ST2 CDKN2B CLK2 SNRPF APOE RAB14

Column: mmc1.docx-7-Table_S8_the_result_of_colocalization_analysis
Genes (9): BIN1 SNRPF RAB14 CLK2 GALE POLR1C APOE MMP3 GAL3ST2
